Gene lists read by software from the paper's tables and supplementary files (Rummagene). Names were converted to human gene symbols, whatever the organism studied; row order is not kept.

Genes (1349): LARP4B, MTSS1, NQO1, ITCH, ETS2, SDHA, MED11, ASAP1, RAMP2, EMILIN2, TGS1, CCNL1, TEX264, TENT4B, TMEM237, PLAAT3, BTK, IFIT1, NDRG1, GTPBP8, PIK3R1, LITAF, SLC25A28, CAT, BNIP3, LRRC47, XPA, TIPE2, PRKCE, AHNAK, ITPR2, MTCP1, SDE2, CCL3L1, GGNBP2, KIAA2013, RAB11FIP4, RNF213, ADAM28, RAD9A, SKI, CYB5R1, TKT, GPD1, STX12, NOP53, ZNF580, DTX3, COMTD1, S100A4, TNIP3, METTL1, VPS37B, DNMT1, EPB41, PADI2, AP1S1, RRAS, PLEKHO2, RDH14, SDCCAG8, TBC1D9B, CAMTA2, EPHX1, NECAB3, HIBADH, DHX58, PDE4B, CYTIP, PPP3CC, HEXIM2, SMC6, PARP12, C19orf12, SMAD2, YWHAH, TMBIM6, MAN1A1, NPL, STX4, THEMIS2, DHRS7B, ZFYVE21, OXSR1, MCRIP2, TTC3, STAT2, HERPUD1, EIF4A2, TUT4, CDC50A, TMEM160, PQBP1, RANBP10, RSPRY1, SLC23A2, SKIL, SP3, ETHE1, DENND4C, HSD3B7, ZNF277, RIN3, NAE1, TNFSF10, MEA1, TIMM8B, SON, ZNF800, SRP68, BRD3, PCMTD1, CMBL, ISG20, CALHM6, MBOAT1, ALG5, VAMP8, CSNK1G3, DYNLL2, ACTN4, TTYH1, TCF7L1, NRBF2, ETFB, DHRS3, GLA, MKNK2, POFUT4, ZNF787, SLC61A1, LAT, PPT1, GLT8D1, PLAUR, MYO1D, ZC3H12A, ALAS1, FBXO11, CYB561D1, CDK7, THAP11, MAP2K7, PFDN1, CD53, NAGLU, SHISA5, PIK3AP1, MEPCE, CPD, IPMK, PARP4, SOS2, MOV10, BTBD1, WASHC3, CLEC7A, RUFY1, PGP, DENND10, MIIP, GPX4, ATXN7L3B, BTG2, CHD3, CYB561D2, ANXA1, CYFIP2, GRINA, TMED3, OGFOD2, MCM7, SIAH1, BLTP3B, GEMIN8, ARHGEF10L, DDX6, RABGGTB, EXOSC7, TSR3, SRSF5, CASP10, NDUFS3, ZBTB35, CFLAR, COX15, TRIM8, SLAMF7, SCIN, KLF5, HSPB6, PLEKHA2, FOXS1, IMP4, NBR1, ERG28, MAZ, CASP3, HSPA13, S100A12, POLR1G, CYP4V2, GNAI2, APC, MANEA, SECISBP2L, ARHGAP9, ENKUR, P2RY11, HLA-DRA, RAC2, RNF166, AGPS, MLF2, RSRP1, ABHD3, CCL5, ITGA4, FYN, ZFYVE16, MAD2L2, CLCN7, ACOX1, IFIH1, EDN1, CAMK2D, RFX1, CCRL2, CCNG1, SLC66A1, OAS2, ENDOG, UBL3, CNOT6L, USP18, TPM4, GPR171, DBR1, NDUFS7, UBTD1, TFEC, RRP36, DDX55, SLC11A1, AGFG1, BRI3, TXNIP, DOK3, IFITM3, PDE3B, DDI2, SYNE2, ACADM, ARF5, CAB39L, ITIH5, LGALS3, EEF2K, CTSZ, PSMF1, ITM2B, SPSB3, SPAG8, TRAM2, MBIP, METRNL, NEK6, SCAP, THYN1, REST, RUNX3, MYO9B, APBB1IP, HAAO, ARHGAP21, OXCT1, GALK2, NNT, LONRF1, UBXN11, ITGA2B, EIF2A, ATP2B1, LBR, TOR3A, USP4, HCFC1R1, ADM, FHL3, TBCC, ACADS, ELOVL1, TMEM92, FBXO39, ACAT2, SPINT2, TRAK1, IDO1, ZNF706, RNF20, CALCOCO2, SYS1, ZC3HAV1, BIRC3, GTF3C1, NCF2, DENND2D, INSIG1, CD52, CPSF3, NAXE, NUPR1, CTCF, NCOA4, NAPEPLD, ARID4A, RHBDD3, LRP1, PNPLA2, CNPY3, PIEZO1, VCAN, RELL1, HERC2, STARD3NL, PSMB8, SIGMAR1, ISG15, RIMOC1, CCDC28A, PNRC1, CMTR2, CPPED1, ABCB10, RSBN1L, DDX60, TRAPPC5, DUSP1, FUOM, STK40, PKIB, EIF3A, EHD1, VPS13C, CHCHD6, MROH1, RABGAP1L, CCDC174, TAF7, DYNLT3, IFT25, PLXNC1, SLK, PON2, HACD4, RSBN1, TRIM22, BAK1, PLXDC2, DDX17, STAT1, PARVG, DGKZ, AMIGO3, ST3GAL6, CCDC142, CA13, ZCCHC17, DOCK2, CRKL, TST, BTG1, EGR2, MGA, CD274, YTHDF2, ANKRD17, UTP3, C2CD5, ZKSCAN1, PIGP, JOSD1, ANKRD10, CD68, PHYH, MNDA, CXCL10, TNFSF12, PPIL4, RBM12B, TMEM254, UPP1, POLG, GPR108, CSGALNACT2, GNG2, C11orf68, TFRC, ITPRIPL2, ECI2, SPTBN1, IDH3G, CD40, UBTF, FKBP11, PNPT1, PEF1, TERF2IP, RAB11B, PNN, CSPP1, EPB41L3, UFL1, NAGA, NPC1, TPRG1L, ESD, ARHGAP31, IFIT2, CORO1B, NFKB2, CKB, ZNF251, NLRP3, PINK1, NFKBIL1, RGS19, VSIR, FBXO9, HBP1, PIM3, CLEC5A, TMEM50B, DDHD1, WARS1, C2orf68, FUCA2, PTTG1IP, RAB1A, DNAI3, ALDH2, ADGRE5, NDUFB11, UQCC3, STX10, PSMA2, STRIP2, GALK1, RGS10, ICAM1, QRICH1, RNPEPL1, TOB2, APOBEC3B, CACUL1, PTBP3, TRIM59, COMMD6, LDB1, FAM91A1, DAG1, TNFAIP8, ACOD1, VIRMA, DMAC2, EPRS1, LRRC57, CCDC186, SNX6, P2RX7, GCHFR, TIMP1, CAMK2G, IK, SCAF8, DZIP1L, CHMP7, NFKBIA, TMEM141, APRT, LNPEP, PPP1R3E, RPP25L, S100A13, SAMD9, SMPD2, TNFRSF1A, KIAA0513, DRC12, CYP7A1, RPS6KA1, TSPAN13, DYNLL1, ADD3, ZNF638, NUCKS1, CD9, MCCC2, CCM2, BAD, WBP1L, RPRD2, CD47, SPG21, CSRP1, H2AC20, ANG, SMOX, CYBRD1, TIMP2, LCORL, MITF, TSHZ1, SLC35F5, PYGL, SRGAP1, CEBPD, MMP19, CD84, NR1D2, GNG11, NDUFB10, FMNL3, METTL23, CKAP5, TP53INP1, H2AJ, SYNE3, BHLHE41, ZEB2, NT5C, CKS1B, ARL5A, CRLF3, NR3C1, TRAF3IP3, SDHB, CDKN1B, DAGLB, SLBP, KLHL5, ACADSB, ARHGDIB, ALCAM, KRCC1, SAP30, TRPV2, ADSS2, TXNDC16, MID1IP1, TSC22D3, PAK1, TPST2, PML, ARID1B, IL23A, MARCKS, LIG3, SLC1A3, SLC25A1, SAV1, TPMT, AIFM2, TMEM97, UBE2R2, ANXA4, FAIM, SSBP4, IRF1, FEM1C, ERO1A, DNASE2, SLC25A33, EDEM3, KLHL36, TGFA, EZR, PLCL1, SSH1, ADORA2A, P2RY14, TGFB1, PPFIA1, PLD3, NDUFB8, YY1, ACSL5, FABP5, PSIP1, SLC2A13, HMGN3, RMND5B, NDUFAF2, OSBPL1A, RCOR1, OTULINL, HNRNPH2, TSC22D4, RNF146, RNASEH2B, RASGRP1, ARRB2, ZFC3H1, SMIM26, PTGES, FLVCR2, FAM177A1, DCXR, CD163, PYCARD, ARHGEF4, HDHD3, CD14, SH2D6, TMEM43, SGPP1, POLM, VIM, BCAT2, CREBRF, SIRT7, SLC25A3, AGPAT2, RPS6KA3, SGPL1, ADCY4, ASAH1, TAF1D, CXCL2, SOX4, AFTPH, IFIT5, DMXL2, TNFAIP6, ERGIC1, BLVRA, TNIP1, ATP2B4, PARP9, CTNNA1, DRAM1, ABCC5, S100A10, MDK, ANKRD50, MAEA, SDC4, FGR, ZNF322, UBR1, B9D2, HNMT, SASH3, ORAI1, CD48, PARN, PLA2G2D, PRR5, KLHL21, DCBLD2, MX2, GPR84, ADISSP, LONRF3, ELL2, IRF3, DTX3L, RIPOR1, NFATC3, CFAP36, LANCL1, LRRFIP2, BRD2, CERT1, NAAA, SCIMP, AKAP7, GPX1, SLC31A2, ACOT4, HMGB2, TASOR, SLC25A5, DDA1, RCAN3, ZBTB7A, ENPP1, CRNKL1, IQGAP2, LMNA, TRAP1, PLEK, MSH2, HERC5, NIT1, HACL2, HERC6, RETREG1, EIF4EBP2, C19orf38, PIK3CG, USF2, TMEM63A, MRTFB, SSR1, CTSF, IFI6, NAMPT, LACTB2, RENBP, ZDHHC9, UQCC5, IRF7, WARS2, PI4KA, MIMS2, STX1B, ZBTB38, FAM149A, ZFAND2A, NOTCH2, CDC42SE1, PTPN6, MAF, SDHAF1, MFAP3, EML4, RAF1, GGA2, STXBP1, GSTK1, TMEM65, USP15, POP7, HSP90AA1, EPCAM, GPR180, NSMCE1, ADNP, YPEL3, DHX29, COXFA4L3, MRPL34, RHOQ, RPS6KA5, ENPP4, MRPS18B, TWF2, IFI44L, DDIT4, CDC42EP3, ETV7, OBI1, ABCA3, EPB41L2, SOD2, PRKAA1, ZC3H6, ATOSA, CLEC11A, HACL1, TMX4, CARD9, CYP20A1, PCBD1, SAMD4A, ACSL1, NTN4, NUDT14, SIK2, ENTPD7, ZNF622, SCPEP1, PPIG, GCNT1, FBXO33, PPARD, ZNFX1, CD37, IFNAR1, RETSAT, MAP7D1, DOCK10, ARID1A, MEF2A, SRRM1, FLOT1, MRPL41, VPS26C, CLASP2, TRIP11, LAP3, MAP3K3, RAP2C, DLGAP5, TBC1D2B, TMEM11, STARD3, MAP3K1, EXOSC4, SRGN, ARHGAP1, TNRC6B, MEF2D, DGKD, RAB9A, HMG20A, RHBDD1, SLC25A24, RBKS, ERI1, PTPMT1, PUM2, SLC11A2, TAP1, CSF1R, NCF1, IL1A, DMAP1, NEK4, RAB32, TFEB, KLF3, MINK1, C14orf119, FAM20C, CYCS, SH3BP2, PCCB, REEP1, PIKFYVE, TIMM13, VPS11, S100A9, CNNM3, GLRX5, SEC14L1, ARG1, RIGI, SYNGR2, ACRBP, STIM1, MAPKAPK3, PLCL2, ADAM10, ZDHHC3, HILPDA, SHTN1, TSPAN2, SH3BGRL3, SAP30L, HHEX, RNF103, ZBTB33, PARP11, TMEM86A, DBNDD2, SNAP23, BPNT1, TNFRSF1B, XBP1, NFKBID, ARRB1, KLHL24, RDX, TBC1D10B, GPI, CTTNBP2NL, FUNDC1, DPH3, MGLL, FBXL15, SERTAD3, BACH1, CEP290, COPS2, MBNL1, SAMHD1, JDP2, ABHD17A, TNFRSF21, NKTR, LAPTM5, PLSCR3, GPN1, RXRA, SPSB2, HERC1, CIRSR, NFKBIZ, HNRNPA2B1, SMC4, THAP7, ITGB2, ZNF511, NR2F6, FBXL5, FOXO3, PPP1R18, NMI, EVI2B, YTHDF3, RASA1, GCK, IWS1, SLC36A4, UBR5, BST2, ARFIP1, PTGER4, PDCD4, CCDC107, PARP14, UBASH3B, TXNRD1, PLEKHF2, OGA, FNIP2, ACKR4, USP10, MYO1F, NOL10, CYBB, TMEM70, TMEM131L, KAT8, SLC50A1, SPAG1, TOR4A, TBC1D17, KMT2E, PDLIM5, ACP4, CDIPT, GNPTAB, ELF4, WDR81, NT5C2, AKT2, ACSF2, RHOG, CDC42BPA, POLR1D, STAT6, DPY19L3, SEC23B, RAB7B, TLN1, DUS2, ATAD1, NIBAN2, RAC3, ISYNA1, CYP1B1, PPBP, CLCN5, VEGFB, MX1, CFD, RARS1, MRPL36, FOLR1, IRAK3, IL27, GTF2I, GAS7, HDGF, GMFG, CHID1, ZFP36L2, PLGRKT, COP1, CYB5A, PRR14L, RPP38, WAS, COTL1, THAP3, ZBTB7B, OXA1L, CYP27B1, CXCL8, OLFM1, SMAD9, RPL36AL, PIK3IP1, MICAL1, TMEM203, SNW1, TMEM47, VASP, SUSD6, MLLT10, ECHDC1, TM2D3, KDELR3, KCTD6, HADHA, EIF3L, ELOVL5, NFAM1, SPG11, ACAT1, OGFRL1, LTA4H, DICER1, SERTAD2, ID2, CENPH, ETV3, GEMIN7, IVNS1ABP, TMEM223, PTGR1, FBXO32, MDM4, RNF149, PSMA5, FAM8A1, FLOT2, ATG16L2, PSMA6, ATP5F1D, CPNE3, SNX10, TCOF1, ZFHX3, UNC119, MDFIC, PTGR3, PAQR8, IER3, UQCC6, OVCA2, ABRAXAS2, SLC6A6, ZC3H11A, OXLD1, NCOA2, PLAC8, PSMB9, AK4, HK3, RSAD2, C9orf152, LIPA, TSPAN14, POLE3, ATP6V1B2, PPP1R35, CRK, PEDS1, LAMTOR2, MVP, AKR7A2, NQO2, SLC5A10, VMP1, GALNT10, STX11, PEX10, CTSD, EIF3E, ASPH, TNFAIP3, RIC1, PPP2R5A, CHCHD10, LRCH4, UBR2, MPV17L2, NUB1, GPANK1, EIF2B2, CREM, S100A8, CNOT1, HRH1, VMA22, ZFP36, CAMK1, MED7, NECAP2, A2M, ATG2A, IL1RAP, CBR3, HSPH1, HDAC5, CD86, SGSH, TCF4, UBE2L6, GLMP, CREB3L2, EPSTI1, INPP5F, FLI1, WDR91, FGD4, ROGDI, CNN2, NKIRAS1, SLC71A2, FBXL3, YWHAQ, AXL, ST6GAL1, FABP3, TESC, UBE2T, NUP37, RPIA, PKN1, CALM2, C5AR1, PLD1, ITGB5, WDR44, PLA2G7, ACAA1, RNF4, CAVIN1, SLC29A1, B3GNT3, CIART, CFP, AP1S3, MAT2B, RARA, MANBA, PDE6D, TMEM205, ANKRD28, PGAP1, CHPT1, SNRNP35, LY96, EEF1B2, DDIT3, CGAS, ECPAS, SFSWAP, EBP, PSAP, FKBP15, NAT9, PRR5L, CDC5L, GRN, HK1, PLP2, MRPL12, CCDC50, COMMD5, LIMS2, COX19, ENG, SMPDL3A, TRIM25, ACTG1, TCP11L2, SIPA1, CSF3R, LMNB1, ERCC1, AGAP3, MKNK1, GSDMD, LYST, PAFAH1B3, RASSF4, PDXK, RBM5, GDE1, SPP1, PMP22, ENSA, SESN3, AVL9, ORAI3, CSNK1A1, SUSD3, AIMP2, UNC45B, CHD8, GPAT4, NFIC, ARHGAP45, DALRD3, SREBF1, CYBC1, STAT5B, NKG7, DESI1, SEMA4D, ZFTRAF1, TRUB2, KMT2C, SRXN1, EPS15, TMEM87A, VPS18, GYG1, ACSL4, TNFSF13B, IRAK2, SMARCA2, S100A11, TSTD2, SHC1, WSB1, CCDC32, RMND5A, IQSEC1, ZCWPW1, COQ2, SLC35C1, DVL3, LFNG, METTL8, CARD6, GIT2, DUSP6, MOSPD1, FCGR1A, ATP5MC2, PRAM1, PON1, ZC3H12C, ANKHD1, PHF3, HSD17B8, NUDT2, AVPI1, TAOK2, MREG, ATP6V0A1, RECQL, COLEC12, TMEM106B, MBNL3, SETX, PTPRCAP, ACSS1, TMEM60, GLIPR1, WDR45, REEP3, ABHD12, LRRC8D, LSM4, RNF135, REEP5, PRDM1, DCAF6, ZNF217, DSC3, LEPROT, SAFB2, PSMA3, CMPK2, H2AZ1, PTPRJ, STXBP5, CEP44, EHD4, PNP, B3GNT5, IFNGR1, U2SURP, RNASEH2A, ZCCHC8, GLUD1, FHIP2A, CLIC4, RAP2B, RAB8A, NADK, RGCC, IFI44, KLHL28, BSDC1, NDUFV3, ZDHHC20, OSBPL11, KIF1B, STEAP3, RNF123, RO60, SLC8A1, TSSK4, SSBP3, UGP2, MCM10, TM6SF1, PPP1R15B, ZNF24, MOSPD2, AFF1, RPAP2, ZBED1, RP2, TGFBR2, KLF13, GOLIM4, TYSND1, ELF2, MTMR14, MPP1, PBXIP1, ANAPC16, RMP64, COPG2, APPL1, UBQLN2, UBP1, TSEN34, GAPVD1, CRTAP, ATF3, USP8, CLEC2B, HSPA5, ACVRL1, UTRN, MYH9, C1orf174, FAM120B, PLAC9, ESYT2, PHACTR2, FOS, NAPRT, H6PD, BIN2, CALHM2, SLC7A11, ARHGAP25, TM2D2, VLDLR, POLR2B, COX6A2, ARF6, NIPSNAP2, SLC49A3, HAPSTR1, SLC46A3, GPR137B
Column: pnas.2201288119.sd03.xlsx-Sheet2-Unnamed_19

Genes (1008): IFIT5, PSMB10, APPL2, SRGN, LONRF3, IL23A, HSPB6, ADISSP, SNX6, ENSA, LY96, PKM, FLI1, VLDLR, CHMP5, SMPD2, AP1S3, SGPP1, NUPR1, RSRP1, RMP64, HS6ST1, RBM5, POLR1D, SLC48A1, LACTB2, TTC3, B3GNT5, ARFIP1, DPY19L3, RSAD2, TSEN34, SPSB2, SLC25A28, THAP11, SOS2, NT5C, PADI2, P2RX7, H2AC20, TIMM13, RO60, CCDC50, ING2, AKAP7, LNPEP, RNF213, PHACTR2, ARID4A, ISG15, SLC71A2, LAPTM5, HYPK, RNF123, GLUD1, TSHZ1, AOAH, MX1, RSBN1L, TRAPPC5, TOR4A, TSPAN2, SGSH, BBS4, ZCWPW1, RARA, TIMM8B, STAT1, HSD17B8, CHCHD10, OGFRL1, TFEC, PNPLA2, MPP1, LIPA, ERLIN2, IL27, METRNL, CAMK2D, S100A13, ARHGAP25, CIART, CREB3L2, TLR8, FKBP11, ADGRG3, DMXL2, CFLAR, CHPT1, CYP4V2, LMNA, STING1, PTGR1, NFKBIZ, SDHB, MX2, ZC3H12A, IFI6, NUP37, AGAP3, CST3, SLC35C1, SEC14L1, HCLS1, MEA1, ANKRD50, TRIM25, COMMD5, REEP3, SLC6A6, RPP25L, MID1IP1, GNPTAB, LCORL, UBTD1, MKNK2, SLC16A3, BCL2A1, RPL36AL, DUS2, PRDX5, TXNDC16, PDCD4, CYP1B1, ATG16L2, ATP2B4, TNFSF13B, ALOX5AP, DHX58, ACADSB, TGFB1, COXFA4L3, PHF3, DTX3L, IER5L, UBE2L6, CASP7, PAFAH1B3, POLR2K, IFIT2, CCL3L1, CDKN1B, ISG20, FCGR1A, ABCC5, IFNAR1, TMOD3, DYNLT3, DOK3, IQGAP2, CXCL10, TXNIP, CALHM6, ZDHHC9, GYG1, SAMD9, MARCKS, MAP3K1, DDX60, IFITM3, ARRB2, CTNNA1, DDX17, NFKB2, SMAD9, SYNE2, EMC6, CALR, LMO4, LMNB1, CREM, NAGLU, PPA1, BRI3, GRN, A2M, PRKCE, CXCL8, CLEC2B, NAMPT, UBXN11, ACP4, LRRFIP2, UBE2S, RRAS, ZCCHC2, ORAI3, UBASH3B, YPEL3, ACTG1, HPS4, DCXR, MCCC2, CSF3R, DTX3, RUVBL1, ST3GAL6, LGALS1, RELB, CCDC85B, MCRIP2, CFP, TESC, PDE3B, HLA-DRA, CCNG1, LAS1L, PLAC9, IFI44, TRIM22, DNAJA1, RUFY1, EDN1, MIIP, TMEM156, LAMTOR2, ARPC1B, RAF1, SCIMP, CXCL2, ETV6, SP3, FOXO3, HES4, TMEM11, SLC46A3, ACAT1, ZC3H12C, CARD9, ZFAND2A, MANBA, NAAA, ETHE1, CLEC7A, ZFTRAF1, NDUFS3, SAP30, NDEL1, MDK, GBP2, STX4, TBC1D9B, KLHL21, TGFA, ZC3HAV1, PTPRJ, PTGR3, SETX, NCOA4, CYTIP, AKR7A2, ACSL5, MBNL3, CTSB, FOLR1, CD52, CNPY3, SNW1, DDHD1, ZBTB38, TCF4, ID2, TLE3, VCAM1, CD53, FKBP4, DCBLD2, ZFP36, RASA1, KLF3, GRK5, SNAP23, THEMIS2, SOD2, RCOR1, XBP1, NQO2, SLC61A1, METTL23, PON1, COPA, CD68, VIM, C19orf12, VDAC3, EHD1, ACSL1, NR2F6, MGLL, GPR171, TMEM50B, FBXO32, CPPED1, CLEC5A, EEF1B2, ADORA2A, CNDP2, ARHGAP9, ZNF618, SAP30L, GLIPR1, DHRS11, PLXNC1, EPSTI1, FABP3, SLC39A10, ROCK1, ADM, METTL1, DDX39B, BAD, TNIP3, PARP9, ZNFX1, RGS10, EPS15, PPP2R5A, EVI5, SIPA1, LAMP2, WDR45, CYP7A1, FUOM, RDX, ZBED1, DBNDD2, RAB7B, PSMB8, CIRSR, NUDC, PSMA3, TERF2IP, POR, LYST, ATF3, HK3, TFRC, MED11, BOLA1, TMEM154, UNC45B, ACSS1, EPB41, SESN3, RIGI, ZEB2, KDELR3, ADD1, NAPEPLD, CYP27B1, TGFBR2, ACAT2, RPAP2, STAT2, RHBDD1, EIF2B2, WDR81, FOXS1, DOCK2, ATP6V1E1, DLGAP5, DENND2A, MDM4, CARD6, TIPE2, DNAI3, STRIP2, DOCK4, SLC35F5, SERTAD2, S100A9, CLASP2, CDKN2AIP, SLC25A24, CFD, HBP1, BTK, CYBA, PRAM1, CASP1, OTULINL, FUNDC1, B3GALT4, SCAND1, PPARG, CSGALNACT2, HEXIM2, ZKSCAN1, CCDC32, FAM177A1, CYB5A, SGK1, ICAM1, PLEKHO2, APOBEC3B, CRLF3, GPD1L, MAP3K3, ENPP1, RGS19, CCDC107, RASGRP1, ADD3, REEP1, DAGLB, ASAP1, PARP14, FAM32A, ZFYVE21, PPP3CC, VEGFA, NAPRT, CYCS, ACOD1, PSMA5, PPP1R15B, PSMF1, IER3, NKG7, CCRL2, RAC2, COTL1, SLC25A3, MVP, TAF1D, MITF, PTPN6, BID, IPMK, SPP1, HMOX1, PNRC1, RETSAT, MDFIC, EIF3E, S100A8, KLHL24, DNAJC5, SORL1, CDC5L, SPINT2, ST6GAL1, ZFYVE16, CYBB, CDC42BPA, PSMA2, ELOVL5, PIK3IP1, TMEM43, CALHM2, MYL6, STXBP5, APBB1IP, TNFRSF1B, MAD2L2, TMEM65, IRF7, PLXDC2, AVL9, TMEM243, RHOQ, ABHD2, DYNLRB1, NFKBIA, HDAC5, WDR91, CTSF, ITPR2, ATP6V0A1, EML4, GALNT2, B2M, MOV10, EMC9, ZNF580, MAT2B, PLEK, MYH9, UBR2, PSMD14, DYNLL2, ATP6V1B2, GNAI2, S100A4, FAM120B, NOTCH2, TAP1, BPNT1, TMEM47, PRXL2A, POLG, SLC7A11, MNDA, ANKRD28, SMC6, SF3A1, TNIP1, PLA2G7, TSC22D4, RASSF4, TMEM131L, TKT, BTG2, NBR1, LMAN1, PPFIA3, PGP, FGR, S100A6, BAK1, HERC2, CA13, IFIH1, BHLHE40, RNF166, NFYA, COQ2, KLF13, RDH14, HSPA13, GEMIN7, PDXK, BIN2, LGALS3, WARS1, RAC1, CSF1R, CD37, COPG2, SLC1A3, SDC4, PDCD7, MROH1, ZNF622, CEP170, CIDEB, FIS1, NQO1, BACH1, ALDH2, COPS2, CKAP5, CGAS, GAPVD1, FGD4, ARG1, ATP6V0B, ERG28, EEF2K, TRIM38, IFI35, STIM1, CERT1, PARN, STXBP1, RHOG, USP25, MT-CYB, PLD3, EHD4, ANG, GMFG, TMEM223, CIB1, PMAIP1, STX11, ADNP, PNP, MT-ND3, RNF4, ABCB10, MYO1F, UGP2, GNB1, EPCAM, VPS13C, GLB1, PLCL1, RGCC, RB1CC1, PKIB, BST2, TMEM86A, C18orf54, HFE, PGAM5, PAICS, GPX1, ARID1A, CCM2, SDE2, CAB39L, CD40, TSPAN14, CD274, RPL10A, SPRED1, IFIT1, ITGA4, ADGRE5, SLC49A3, ETFB, RNF103, NADK, IL1A, TENT4B, PFKFB3, TAF7, TLN1, ANXA1, EIF4A2, SMARCA2, FBXO39, SMPDL3A, PQBP1, ENG, IRF1, YY1, EBP, CHMP7, OAS2, ESD, HMGB2, SORD, PML, EMP3, SHTN1, DRC12, WDR44, MBOAT1, SEMA4D, PSME1, CEBPD, GPX4, ZDHHC20, UNC119, MFAP3, QPCT, H3-3A, SCIN, VMA22, ARRB1, HYI, ALAS1, SMC4, PARP11, PLEC, ZFHX3, CLEC11A, LGALS3BP, S100A10, ARL6IP1, C5AR1, RPP21, EIF4EBP2, RAD9A, PPM1J, OXCT1, EPB41L2, CISD2, FBXL5, MSN, MAF, LSM2, CTSZ, AGPS, DESI1, RPS6KA3, LITAF, PRR5, BNIP3, PLA2G2D, CCND3, TP53INP1, ARHGAP18, LTA4H, UTRN, NAGA, ETV3, MAFG, DGKD, FAM76B, TMEM70, INSIG1, NUB1, DDX6, TPGS1, SOS1, IL1RAP, PPBP, SNX10, CD99, RASSF1, EPB41L3, COLEC12, JDP2, B9D2, MAX, PIK3R1, TPI1, PCBD1, MOSPD1, NPLOC4, STX12, CBR3, RNF149, TOR3A, KIF1B, STEAP3, SH3BGRL3, CALCOCO2, TMEM92, FAM149A, FCER1G, KIAA0513, PYCARD, B3GNT3, GPR180, MT-ND4L, FCN2, TNFAIP8, EMILIN2, ACSL4, WAS, CEP44, LRRC57, PSMB9, HERC6, SLC11A2, RIN3, ERI1, CYFIP2, PLP2, MSR1, MED31, LPL, ARHGAP45, CTSD, CYBRD1, CAMK2G, CALM2, CAT, NECAP2, PAQR8, OSBPL11, NBN, NAT9, PHYH, ATAD1, MEF2D, TGIF2-RAB5IF, DNASE2, TSLIG3C, NLRP3, ABHD12, RNASEH2B, PLAAT3, HSPH1, PARP3, RELL1, SLC23A2, KAT8, GPANK1, ATOSA, SIAH1, TRIM8, TNFAIP6, SP110, NR3C1, SDCCAG8, NNT, SCP2, POLM, BMP2K, HSPD1, VIRMA, AMIGO3, CASP3, S100A11, BIRC3, ITGB5, PSMD3, SPAG8, LIMK1, APPL1, ASAH1, UBP1, YWHAQ, CD14, MKNK1, RPP38, TREX1, H2AJ, UBL3, EVI2B, EIF3L, SLAMF7, PARP12, CORO1B, ETS2, GLT8D1, ATP6V1F, MTCP1, FBXO9, ANKRD44, LONRF1, CD74, TNFSF10, IFT25, SHISA5, IDH3G, P2RY14, CNRIP1, SYNE3, ALCAM, CD9, CACUL1, RAB11FIP4, AGFG1, RBL2, SSH1, PNPT1, COQ10B, ENPP4, ANKRD66, WBP1L, ZCCHC8, MBNL1, PLAC8, TM2D3, ARRDC4, MTSS1, BTG1, TMEM141, USP18, NKIRAS1, HSH2D, TNFRSF1A, UNC93B1, ABHD17A, ACAA2, SPRING1, ITM2B, PSMB2, RNASEK, IRF8, UBE4A, CMBL, APC, TXNRD1, TNFSF12, NCF2, SUSD6, RNF135, LANCL1, CD163, VCAN, TWF2, SKI, TRAF3IP3, FMNL3, RCAN3, ESYT2, ACKR4, SRXN1, TIMP2, PIGP, DSC3, RBM12B, MIMS2, CASP10, ATXN7L3B, CRTAP, TSPAN13, PLAUR, NOP53, ANAPC16, CMPK2, AHNAK, ENTPD7, WARS2, AP1G1, HDAC1, CCL5, XTBD1, SCRG1, ECH1, CD302, NDUFAF2, GSTK1, CNP, PIK3C2A, ITIH5, PSMA6, TPM4, IRAK2, SSBP3, GSDMD, HERC5, RAC3, NTN4, ZFP36L2, FUS, HHEX, CIAO2B, TCP11L2, BDKRB2, HCFC1R1, COP1, MRPS34, EPHX1, TRIM59, CD86, UBE2R2, SLC36A4, TSC22D3, UPP1, ELF2, PSAP, SSR1, DDA1, SLC25A33, EZR, GGH, CPSF3, NFKBIL1, OXLD1, TNFAIP3, RECQL, FNTA, LYAR, ZC3H6, SLC26A6, GNB5, PIM3, FAIM, SHFL, OLFM1, SEC31A, PPFIA1, BHLHE41, ARF5, ATP13A3, RAMP2, HNRNPA2B1, IRAK3, CLN8, STARD3, AMBN, ITGB2, TPMT, LARP4B, MYO1D, NCF1, CITED2, SMAD2, MBD3, OGFOD2, POP7, ELL2, FAM20C, CD48, CYP20A1, PTGES, ACSF2, HNMT, TRPV2, TNFRSF21, SIGLEC1, BMF, ERAP2, HAPSTR1, FCN1, ZNF322, ATP2B1, TOB2, NMI, BLTP3B, USP15, S100A12, HACD4, TIMP1, RABGGTB, FGD2, ZNF277, LBR, NEK6, NOL10, CKS1B, IVNS1ABP, MRPL41, IDO1, MREG, TYK2, HK1, SRGAP1, SNX14, AVPI1, TMBIM6, GTF2I, COX15, IFI44L, SLC11A1, CEP63, CD47, PIK3AP1, GNG11, SULF1
Column: pnas.2201288119.sd03.xlsx-Sheet2-Unnamed_28

Genes (746): MSR1, ACAT2, EIF3L, UBXN6, LONRF3, KRCC1, KLF3, PLA2G2D, FOXS1, REEP1, MX2, AVPI1, EXOC1, SORL1, PGP, BRD2, MT-CO1, CYB561D1, MED31, EVI2B, CYB561D2, CD74, GM2A, SETX, ZKSCAN1, SDC4, FKBP4, FXYD6, CA13, UBR5, ENPP1, CYP4V2, TMEM65, RAC2, HIKESHI, IL1A, IFIT5, LGALS1, NAAA, B3GNT3, NOL10, EEF1B2, H1-4, RAB9A, DAGLB, PAQR8, TNFSF12, CFD, CEP63, TRAPPC5, TMEM223, UBTD1, ACOX1, H3-3A, TNIK, TAF1D, ECHDC1, DMAC2, SAP30, NCF1, STAT1, SOS2, RANBP2, SORD, SMAP2, GSTK1, TMBIM6, PLP2, IFT25, SAP30L, OLFM1, DDX60, CLEC2B, SYNE2, NDUFS7, RPS6KA5, BNIP3, CSF1R, GLA, ZDHHC9, ALCAM, CDIPT, CMBL, ILK, CRTAP, ILF2, HSH2D, CCDC142, MX1, KCTD6, PSME1, UQCC5, AKAP9, CIRSR, A2M, FCN2, CD40, ICAM1, IFIH1, TAP1, IFI44L, RTRAF, TBC1D9, VCAN, VIM, NDUFS8, PRR5, ENG, ARF5, COMMD5, CTSZ, TNFRSF1B, HK1, SLC26A2, ANKRD50, GNPTAB, MERTK, NKAP, ANXA1, PARP12, PDCD4, ZBTB33, PINK1, HDAC1, DNASE2, ACSL4, PSMA2, S100A12, CGAS, TMEM59, RELB, MPP1, UBASH3B, MYO1F, CCNDBP1, ATP2B1, IFITM3, CD48, RGCC, PLBD2, CREBRF, HMG20B, GPR180, MOV10, C1QL2, SESN3, VPS4B, B2M, MYH9, TNIP3, DOK3, MAP3K1, ANG, CLEC7A, HMOX1, SLC61A1, CALR, MPG, DPY19L3, CALM2, SNX10, ARHGAP9, ITGB5, FBXL5, MANBA, NCOA7, VPS13C, ZCWPW1, GSN, AGAP3, MTLN, KIN, LXN, EZR, TSPAN14, RIN3, YPEL3, ATP2A3, AP3B1, UBE2L6, SULF1, THEMIS2, TGFBR2, FCN1, MAD2L2, EPS15, ERAP2, RAC3, ERI1, HSD17B10, OGFRL1, PADI2, SMAD2, BPTF, RSBN1L, GMFG, NAE1, ARG1, MAPKAPK3, C14orf119, POLR2K, METRNL, SSH1, ACOD1, RNASEH2B, BTBD1, ARL5A, VEGFA, PSMF1, SAT1, MT-CYB, ESRRA, SMPDL3A, NUB1, RHOH, PLD3, SPAG8, CTSH, TMEM165, ITGA4, ROCK1, NAXE, TMEM115, TLR4, SMARCA2, MRPS18B, SHOC2, SDHB, NQO2, FTL, VMP1, PLEC, ISG15, NCOA1, LIPA, COPG2, RUFY1, DYNLL2, FOLR1, CST3, PQBP1, NMI, PDE3B, CARD9, RAB5C, CHPT1, CCL5, ITM2B, DSC3, DCBLD2, RIGI, PSMB10, BRD4, PSMB9, OTULINL, OSBPL9, FBXO39, LFNG, SCRG1, S100A13, FAM177A1, TET2, TSEN34, EIF3D, HNMT, NOTCH2, SSBP3, GSDMD, GNAI2, UBXN11, TXNIP, MEF2A, SH2D6, USP18, RHOG, SRXN1, NUBP1, LNPEP, DHX29, SH3BGRL3, GNB5, QPCT, BIRC3, IWS1, MITF, MGST1, MAP3K3, SCIN, H2AZ1, FLI1, ACTG1, GNG11, KMT2E, CSGALNACT2, CHURC1, AKAP7, PPARG, ITGB2, NFAM1, EAPP, ATAD1, SMARCA4, TSC22D4, HPS4, STIM1, CNPY3, ACSF2, ACAA2, HSD17B8, ARRB2, TXNDC16, FCGR1A, XRN2, TPM4, EPCAM, CD83, PPM1J, RNASEK, TMEM50A, STEAP3, HACD2, B4GALNT1, ARID1B, LAMP2, PSMA3, AOAH, OAS2, SGPP1, PUM2, RAF1, ARFGAP3, FAM120B, COLEC12, UPP1, CNDP2, RPP25L, ACSL1, CD37, LAPTM5, CIDEB, C2orf68, RDX, CLN8, SRP19, BMP2K, RASSF1, IER5L, TMEM11, SMPD2, NIBAN1, LBR, CXCL2, CTTNBP2NL, CSNK1A1, PSMA6, CDC5L, CDK5RAP3, ID2, CFLAR, ARRB1, AMBN, IKBIP, ZFP36L2, SCIMP, DBNDD2, TGFB1, DOCK4, P2RY11, OCSTAMP, TAF11, SIGLEC1, ACP4, DTX3, MT-ND4, EMC8, CYP1B1, CD302, CTSS, BCL10, PFKFB3, HERC6, ALAS1, ARHGAP31, SNAPIN, LPL, MDK, PKIB, CYTIP, RPS6KA1, EDEM2, MYL6, EIF4A1, TRIM22, NCF2, CSF3R, SRP68, BAZ2A, C5AR1, CCDC82, MBNL1, DDHD1, TGFA, CYP27B1, CREM, LYST, PLAC9, ACP1, SEMA4D, ENPP4, PLAC8, PSMA5, CD68, DENND2A, VPS72, ARID1A, YBEY, KAT8, PIK3C2A, GLUD1, WBP1L, TXNRD1, SPTLC2, CLASP2, IL1RAP, NUFIP2, PSAP, PPBP, TIPE2, KARS1, PPA1, TKT, U2SURP, CITED2, PLEKHO2, CTSD, GNS, LAMTOR2, PDCD1LG2, RAB35, RCAN3, HSPD1, RELL1, IFIT1, AHNAK, IFI35, AMIGO3, VASP, IVNS1ABP, COTL1, STARD3, NPC1, CORO1B, RPL11, ATXN7L3B, TMX4, MBNL3, TNFAIP3, S100A11, PARP11, MT-ND6, WDR91, ZDHHC3, MRPS15, WASHC4, HNRNPA2B1, DHRS7B, LMBRD1, TRIM24, NAPRT, AKAP8L, ITGAL, MAN1A1, BAD, TRAF3IP3, NUDT2, PTGES, NFKBIL1, SERBP1, IRF2, OGFOD2, CCDC107, CAMK2G, FGD2, NCOR1, BECN1, SRGN, SLC8A1, EML4, SLK, PTGR3, EPB41L2, ARID4A, IL23A, RNF169, ISG20, NUCKS1, RETREG1, SPI1, DMXL2, ARHGEF10L, TNFAIP6, HMGB2, HK3, METTL1, CNOT6L, CYBB, CD52, ITCH, SLC11A2, HERC5, TSC22D3, SRGAP1, EVI5, GMPS, PTGR1, BMF, SLC25A3, PHF3, S100A4, HEXIM2, PCBD1, RNF166, PPP1R18, PLXNC1, ZNFX1, GRN, IRF7, MEA1, C12orf57, FAM20C, CPPED1, CD53, BST2, ESD, FOXO3, SLC25A28, BMP1, FAIM, RNF213, EPSTI1, ZBED1, HACD4, GLT8D1, FBXL3, EMC6, MID1IP1, SDCCAG8, CMPK2, B9D2, MTCP1, LMNA, CYP7A1, SEC31A, PTPN6, NR3C1, IDO1, PMPCB, C2, ALDH2, POLR1D, EPC1, FCER1G, TWF2, BOD1L1, REST, WARS2, TNFRSF21, IDH3G, TLR8, METTL23, EIF3A, STXBP5, TNFSF10, ZNF655, STX11, GPX1, FUNDC1, PSMB8, ABHD17A, CRLF3, SPSB3, CREBZF, PARP14, MT-ND3, CDC42BPA, RO60, SLC6A6, MIMS2, LTBR, MED11, UNC93B1, NPRL2, IER3, TMEM92, TOR4A, PTGER4, KLF5, ZFP36, SOD2, UBE3A, EPHX1, IFNAR1, TIMP1, EIF3E, ETV3, RPL36AL, CD163, HSPB6, H2AC20, ITPRIPL2, PIGP, RASA1, ADGRG3, MTF2, ANKRD66, DNAI3, CCPG1, ZFAND2A, YY1, RPL8, ZNF322, EPB41L3, TMEM86A, NFKBIZ, AKR7A2, PHACTR1, RASSF4, SUPT16H, EMP3, HDAC5, S100A9, HS6ST1, UBP1, S100A8, PML, PLXDC2, CNP, CORO1C, QRICH1, DDX6, IL27, ZNF277, PAFAH1B3, ERG28, ADGRE5, BRI3, SLC25A6, CYBC1, SLBP, MRPS14, TESC, ARHGAP25, ZEB2, NQO1, GTF2I, IFIT2, CXCL8, NDUFB10, DHX58, RNF10, MAMDC2, NUPR1, COXFA4L3, SLC25A33, RSAD2, LGALS3BP, TOB2, LYN, TIMP2, PRKAB2, KLF13, FAM32A, SMC3, MAP1LC3A, BPNT1, ALG5, NCOA4, LGALS3, TMEM248, IFI6, MARCKS, HCLS1, ENTPD7, KIF1B, TMEM141, CAPZA2, TLN1, C9orf78, MT-ATP6, KLHL24, CBR3, KIAA0513, ETS2, TOPORS, TAOK2, ST3GAL6, CUL3, PYCARD, RECQL, TCP11L2, ASAP1, PARP9, TMEM63A, RGS10, POLR2D, MVP, SDSL, PRP4K, NT5C, PHYH, PRAM1, GGH, ERCC1, STUB1, PNRC1, PRPF8, GLIPR1, ARL4C, SAMD9, FUOM, NDUFAF8, CHMP5, TMEM203, EIF2B2, PLA2G7, POP7, PTPRJ, TTC3, DUS2, GSK3B, HLA-DRA, LARP4B, C11orf68, MREG, RBM39, ZFP36L1, AFF1, RNASEH2A, EFR3A, TM2D2, WASF2, SLC49A3, TPST2, CWC25, DEGS1, SLC17A9
Column: pnas.2201288119.sd03.xlsx-Sheet2-Unnamed_37

Genes (809): ARL4C, YY1, HMOX1, EIF3D, DHX36, CD74, BIRC3, STXBP3, DOCK4, CYTIP, FNIP2, DDX6, GNPTAB, USP8, MORF4L1, PRRG4, SAP30L, ZBTB7B, NOL10, B9D2, PRKCD, SKI, ADGRE5, CARD9, PPARD, DMXL2, IRF5, PTPN18, LRRC57, CDC5L, FHL3, POP7, GOLGA4, TMBIM6, GOLGB1, OXR1, PTBP3, GIGYF2, ZBTB7A, MYO1F, EP300, SERBP1, IPMK, IFI6, KCTD6, YAE1, BHLHE41, ACAT2, NDUFAF8, MBNL3, RELL1, S100A12, TGFA, RHOG, FABP3, RPS6KA5, AHCY, GPX4, TIPE2, RIGI, MTF2, IQSEC1, CALR, PDCD7, CDC40, ZBTB35, IK, PFKP, LONRF3, MBIP, HNRNPH2, NIBAN1, DHX29, WARS2, MGST1, TMEM115, MERTK, C9orf78, FGD4, ALG13, ACTG1, PSAP, GGH, RPL27A, SRXN1, CCNG2, RNMT, TXNIP, NAGLU, SCRG1, FKBP15, TOR4A, LMAN1, VMP1, TLR4, RPL11, MKNK1, HNMT, ZNF800, FAM8A1, ARHGAP25, C1QC, MRPS25, ISG15, LTBR, TRAFD1, ABHD17B, BCL10, KLHL24, SLC8A1, STAT6, SMAP2, TOB2, ANKHD1, HRH1, RBM4, IFNAR1, ITSN1, NFKBIZ, NR1D2, EZR, LPGAT1, TGFBR2, ENG, TIMP2, TNFRSF1B, FCHO2, DNAI3, CCDC167, TLE3, PNISR, PDCD4, MRPL41, DALRD3, GNB5, KAT8, TENT5A, LIPA, PHACTR1, SLC1A3, FBXO11, CCDC107, FAIM, ATAD1, PCF11, ABRAXAS2, UBN1, BRI3, JDP2, GMPS, MIIP, IVNS1ABP, MT-CO1, RPL37, TXLNA, ARMC1, CCDC82, DCAF7, C19orf12, CITED2, TPM3, OXA1L, ENTPD5, HMGB2, S100A13, CDA, HHEX, CYP7A1, SLC25A3, FBXL5, LAMP2, UBL3, BRD3, AAGAB, METRNL, PNRC1, ENTPD7, THAP11, PIP4K2A, RMP64, CHD8, C1QB, PPARG, ZNFX1, CD320, HK3, GLA, PIK3IP1, TM2D3, SPSB3, ESRRA, MITF, ALCAM, AP3B1, CXCL8, DOCK2, THUMPD3, LAS1L, ZCCHC8, CIDEB, PLAC9, NXT1, MAF, OLFM1, TMEM92, SDE2, GPNMB, MREG, TGS1, EIF4A2, PLA2G7, PLEKHF2, MDH2, CA13, ZFP36L2, ANKRD10, IL18, TUBA1B, SLC16A7, MAP3K1, UBE2L6, H2AZ1, CRKL, MT-ND3, UGCG, MAD2L2, IL1RAP, SERTAD3, FAM177A1, USP36, XPA, PIK3C2A, EIF2B2, RTRAF, HMGXB4, KIAA2013, PRDX6, CASP1, ITM2B, ACSL4, APPL1, LAMTOR2, CST3, CRNKL1, RSAD2, BCL6, ZKSCAN1, CYBB, DPY19L3, UBE2R2, ARG1, C6orf120, SOD2, SKIL, RHOH, USP1, RNF217, SMAD2, ARRB1, TNFAIP3, DNASE1L1, DUSP1, EMC6, CYB561D1, ARF6, ALDH2, BLNK, GUCY1B1, G3BP1, NQO1, SYF2, RSBN1L, DAPK1, POLM, ZFP2, STAG2, ATG5, PTPRCAP, METTL23, PLBD2, GSDMD, COPG2, MTSS1, ATP5MC2, ATXN7L3B, KIAA0513, BNIP3, VCAN, CWC25, RGCC, DDX17, TSPAN14, FAXDC2, TIMM13, SMC6, ZC3H13, CFD, PLP2, TRAPPC5, IER3, BMF, RPS26, EPSTI1, RUFY1, HBEGF, BDKRB2, MAP3K3, SAP30, NUDT2, BRD2, DOK3, ST6GAL1, C2orf68, SDHAF1, A2M, TPI1, MED11, TIPARP, STIM1, ATP2B1, MRPS33, LAPTM5, MDM4, MARCKS, EPS15, SMPD1, ACAA1, UTP3, KARS1, CD83, SLC25A6, MRC1, CARHSP1, KDM3A, CCL5, AOAH, PLXNC1, PHF3, B3GNT3, ZNF277, WAPL, SMPDL3A, ESD, BTG2, PDIA4, NCOA4, EVI2B, CLDND1, FBXO39, SCIMP, EPC1, SIRT7, TESC, UBE3A, REV3L, LRRC8D, PNRC2, LGALS1, RDH14, UBTD1, YTHDF2, SPP1, ARG2, RBBP6, LYST, C11orf68, SLC66A1, MEPCE, NXPE3, GNS, USP9X, SMIM26, MT-CYB, CEBPZOS, DESI1, ADGRG3, RCAN3, RBM47, CSF1R, GPATCH11, MTCP1, TNFAIP8, ZNF146, CNOT1, CPSF3, AHNAK, CD37, ZNF622, PDCL, ABCC5, EIF3L, AKAP7, ARID1A, SLBP, SH2B3, ZCCHC2, GPATCH2L, S100A8, SPTLC2, ARL14EP, WBP1L, DDA1, STEAP3, VEGFA, ETV3, PSMA6, SMIM3, RASA1, MAP2K7, TNFSF12, EXOSC4, GM2A, RTF1, HERPUD2, DCAF11, RPL36AL, IRF8, ARRB2, SERTAD1, LGALS3BP, RSRC2, MOSPD2, CBR3, PSMB9, HECTD1, SMC2, COPS2, EPB41L2, TNFRSF1A, IER5L, LRCH4, TPST2, PLD3, TNFAIP6, SIGLEC1, ICAM1, GTF2I, PKIB, GAPVD1, ATP2A3, RAB9A, CDC42SE1, EPB41L3, PTPN6, VSIR, ANKRD66, CHRAC1, GCLM, LFNG, CD52, EPCAM, KLF5, SH3GLB2, NIN, MT-ATP6, SF3A1, FNBP1, HERC6, TFIP11, SLC38A2, CPNE1, CAMLG, GADD45GIP1, NKTR, MSR1, SCARB2, KLF13, AMPD3, ZNF322, CALM2, NDUFS3, B2M, CDC37L1, PARP12, NUPR1, SART1, MT-ND4, LSM2, USE1, CERT1, PPP1R18, C2, MOCS2, MFAP1, IL10RA, EIF3E, BMP2K, CD99, PYCARD, TMEM165, BPTF, CMTM3, RASSF4, HSPA5, DNAJB14, FCGR1A, GPANK1, JOSD1, MGAT1, SLC7A11, HMG20B, SEMA4D, VDAC3, EMP3, C5orf15, SLC39A10, LMNA, MDK, LBR, ERBIN, RHOQ, MID1IP1, TET2, ZEB2, IFI44L, ZFP36, CCR1, RIN3, GNG2, RAC2, EIF4A3, DENND2D, WASHC4, ITGB5, PLEKHO2, CTSH, GUSB, PTGES, MON1B, VIM, BTG1, ZNF706, IFIH1, FGD2, NCF1, RNF149, CD163, BST2, CD53, CMBL, ADNP, CREBRF, MPG, ZFP36L1, GIMAP8, HSPA13, SRGN, TRNT1, BPNT1, COX6A2, OAS2, CRLF3, SPG21, AIMP2, RSBN1, RARA, KRR1, EMP1, ZFTRAF1, TAX1BP3, ASAP1, SLC15A3, CDKN1B, TOPORS, USP16, CYB561D2, CCDC142, HPS4, SH2D6, RBM39, DHRS3, ARHGEF10L, NAPEPLD, PAQR8, HERC5, MAMDC2, TMEM86A, RNF19B, RHBDD2, H2AC20, MT-ND6, SLC35F6, SAFB2, IRF2, AXL, UQCC5, ARRDC3, TSPAN12, OSBPL9, SLK, OTULINL, MVP, CNOT6L, RPS6KA1, ACVRL1, ITPRIPL2, RAB35, UPP1, SF3B1, PDCD1LG2, ENPP1, RSRP1, PTPRJ, DMAP1, CXCL2, SYNE2, ZNF106, UBR5, CD302, RNF166, ELF2, B4GALT1, CYP4V2, ARHGAP9, MIER1, RNF135, VPS72, EIF3A, NIPAL3, ABCB10, UBP1, PFKFB3, CYP1B1, RAC3, AKR7A2, TSSK4, NFAM1, HACD4, TMEM141, TMEM50B, GMFG, ZNF148, NOTCH2, RNF213, KIAA1143, LRP1, ZSWIM6, LNPEP, WDR45, UBR2, RGS10, TAP1, KLF3, PDE3B, ETS2, SLC61A1, GLIPR1, TMEM11, BTK, SESN3, TMEM65, YLPM1, SCD, KMT2C, S100A9, RPL34, SMARCA2, GNAI2, RXRA, SAT1, ZDHHC9, ID2, AGTRAP, COTL1, AIMP1, CTSZ, YPEL3, EEF1B2, SNX12, CACUL1, C5AR1, S100A4, CTTNBP2NL, LMBRD1, GATAD2B, PADI2, FCN2, CYP27B1, LITAF, FOLR1, PLIN2, PIM1, FLI1, AGAP3, UQCC4, NAAA, SNX10, DCBLD2, PPIG, ANAPC16, MYDGF, LMBRD2, SMAD5, KMT2E, UBASH3B, EEF2K, CAB39, SULF1, ADGRE1, TLN1, TPGS1, ANKRD17, SAMD9, CPPED1, ENTPD1, KIF1B, PRCP, IL1A, TAF15, GAPDH, TRAF3IP3, C1QA, CTSS, IFITM3, FCN1, TNFAIP2, PSME1, CEBPD, RAB32, TGFB1, CLEC2B, LPAR6, EIF2A, SMAD4, TAOK1, RPS14, TBC1D10B, HCST, QPCT, ACAA2, MAP2K1, COMTD1, CAPZA2, REST, CCDC32, PPBP, GRK6, NT5C, SLC16A3, UBXN11, RYBP, IER5, RASSF2, ISOC1, ARID4A, NAE1, MX1, EIF3H, DICER1, ITCH, ANG, PLEKHO1, HDAC5, ZNF655, NR3C1, PLAC8, MCL1, TNIP3, INSIG1, SLC49A3, MED4, SIK2, RPS6KA3, TAF1D, NFKBIL1, ACSL1, SMPD2, TPM4, SYS1, COLEC12, SNW1, DDX21, ST3GAL6, HS6ST1, LPL, GPR180, DBNDD2, VPS13C, PLCL1, THEMIS2, PLXDC2, APC, STARD3NL, LYN, FXR1, RNF20, SNAP23, ZFYVE16, TAF7, TTC3, SDHB, SLC6A6, STX12, IFI35, MPP1, IRF7, AVPI1, CRTAP, POLR1D, LGALS3, C12orf57, DDHD1, WDR82, USP18, MX2, DLGAP4, NDRG1, TMEM50A, NIPBL
Column: pnas.2201288119.sd03.xlsx-Sheet2-Unnamed_46

Paper: PMC9171760 (part 5 of 8)
